Paper: PMC3625903
Source: Rummagene, which extracts columns of genes from supplementary tables. Genes are given as human symbols even where the study used another organism, and not in the table's order.

Column: fonc-03-00081.nxml--Gene
Caption: Bio-Rad, Hercules, CA, USA and qRT-PCR was performed with validated TaqMan primers (LGR5, CITED2, CYCLIND**1**)  Prime sequences for RT-PCRAXIN2CD44CDC25AEPHB2HIG2ID2LEF1TROYGAPDH18S
Genes (9): LEF1, TNFRSF19, CD44, CDC25A, AXIN2, ID2, EPHB2, GAPDH, HILPDA
